Paper: PMC13644234
Source: Rummagene, which extracts columns of genes from supplementary tables. Genes are given as human symbols even where the study used another organism, and not in the table's order.

Column: 12967_2026_8555_MOESM2_ESM.docx-0-Gene_Symbol
Genes (314): HSDL2, H2BC9, S100A6, GATAD2A, CBX3, MBP, WIZ, RPS11, SUMO2, PABPC1, MAGOH, GFAP, HDGF, SRP14, RPL5, CALR, PCBP1, H2AZ2, EIF3J, PPIL4, VIM, ALB, ZC3H18, MDC1, SARNP, DHRS7, RPL14, NUP133, RPA1, COPS4, LEMD3, SSB, CSRP1, JPT2, RFC1, UBE2M, DHX16, PFKM, SFPQ, HCFC1, EEF1A1, HMGN4, ALYREF, ZNFX1, CCT5, KRT10, HMGN3, THRAP3, ZYX, CDC5L, LCP1, CALD1, ZNF706, CHERP, H2AJ, RECQL, IFI16, ILF3, ILF2, MAP2K4, MAGOHB, TMPO, ZC3H4, DDX21, IKZF1, RPL13, IK, AHNAK, MBD2, ZNF280C, PPP1R2B, HNRNPA1, RSL1D1, PFKP, H3-3A, LSP1, DDX17, BTF3, ALDOB, H2BC26, TRIR, RFC4, PSMA7, MNDA, CSRP2, ACAT2, PDAP1, ALDH1A1, FKBP3, MPHOSPH6, RALYL, BOLA2, FABP5, KHDRBS1, PRKDC, UPF1, CBR1, TPR, NUCKS1, PRAM1, LRPPRC, POLDIP3, ADNP, NHLRC2, DDX5, NOC3L, EIF4G2, PPP1CC, HDGFL2, DDX46, YLPM1, CDV3, HNRNPD, PRDX1, RPL29, NUDT21, ARID3A, CFDP1, CNN3, TP53, CALML5, GAPDH, RRP1B, FLYWCH2, SRRM1, FUBP1, HMGB1, SMARCC2, NUDT5, PRCC, FAM50A, SH3GL1, NSUN2, NOP2, HMGA1, PPIA, GATAD2B, H4C1, RBM10, ZMYM3, SAFB, RBM14, S100A4, SRRM2, TSSC4, HNRNPL, H2BC12, TPM4, BCLAF1, H1-3, CACYBP, GTF2F1, SMARCA5, CALM1, SET, BZW1, ZRANB2, LDHB, MYH13, PABPN1, PCNP, PKM, MSN, THOC2, ACIN1, CEBPZ, CWC15, SATB1, CNN2, ALDOA, C19orf53, SOD1, H2AX, ARPP19, RBM39, H1-5, SNRPA1, HNRNPC, PARP1, RANBP2, PCMT1, RBM25, RBMX, NUP50, HLTF, CDYL, EIF4G1, H2BC3, SUB1, BRD4, WBP11, HNRNPU, CBX5, DDX42, NEFL, TMA7, RBM17, EEF2, TKT, SPR, H2BC18, H2BC14, MKI67, TMSB4X, MAPRE1, PES1, PAK2, SMARCC1, S100A11, RCC2, ARGLU1, HMGN2, NPM1, CHD4, IARS2, PDLIM1, HEXIM1, MTA2, ARID1A, PHF6, H2BC5, VARS1, H3C1, DECR1, RPL22, DDX3X, H1-2, GTF2I, RAN, UBE2E1, RACGAP1, KRT1, NCDN, SMC3, PSME3IP1, PPP1CB, NONO, MTA1, LAP3, XPO5, TRIM28, DDX41, JMJD1C, ECHDC1, HDAC1, NUCLEOLIN, GIGYF2, PCBP2, BZW2, IRF2BP2, EAF1, DFFA, TCOF1, ENO1, LGALS1, H3C15, DDX18, RIMS1, RPL24, HNRNPM, H2BC17, PPM1G, STMN1, HNRNPF, DHX9, ZNF207, HNRNPK, RPS27A, CCNA2, THUMPD1, PRPF6, HSPE1, SF3B1, EIF4H, CD2BP2, HMGN1, SF3A1, ENSA, KIF2C, DDX39A, PGK1, PTMA, TERF2, RPS23, U2SURP, H2BC21, EMG1, ARID3B, U2AF2, ADAR, PTBP1, PHC3, G6PD, H2AZ1, H2BC15, WDR33, EDF1, CRABP2, EIF3D, H2BC13, JPT1, DDX39B, NOLC1, HDAC2, KHSRP, PFN1, PSMC1, EHMT2, TOP2B, HNRNPH1, XRCC4, WAS, RB1, EEF1G
